Paper: PMC5743757
Source: Rummagene, which extracts columns of genes from supplementary tables. Genes are given as human symbols even where the study used another organism, and not in the table's order.

Column: v1.xml-Table_1-TLR
Genes (8): TLR10, TLR2, TLR3, TLR4, TLR5, TLR7, TLR8, TLR9
